Gene lists read by software from the paper's tables and supplementary files (Rummagene). Names were converted to human gene symbols, whatever the organism studied; row order is not kept.

Genes (6): GLP1R SLC5A2 INSR DPP4 PPARG KCNJ11
Column: 12890_2024_2959_MOESM1_ESM.xlsx-Table_2-Table_S2_Genetic_instruments_selection; 12890_2024_2959_MOESM1_ESM.xlsx-Table_4-Table_S4_SMR_association_between_expression_of_gene_PPARG_KCNJ11_GLP1R_INSR_SLC5A2_or_DPP4_and_HbA1c; 12890_2024_2959_MOESM1_ESM.xlsx-Table_7-Table_S7_SMR_association_between_expression_of_gene_HMGCR_PCSK9_CETP_LPL_or_NPC1L1_and_OSA_lung_function

Genes (5): DPP4 GLP1R INSR SLC5A2 KCNJ11
Column: 12890_2024_2959_MOESM1_ESM.xlsx-Table_2-Unnamed_2; 12890_2024_2959_MOESM1_ESM.xlsx-Table_7-Unnamed_3

Genes (8): RPS13 TPH1 KCNJ11 PSMD14 IFIH1 NCR3LG1 NUCB2 DPP4
Column: 12890_2024_2959_MOESM1_ESM.xlsx-Table_10-Table_S10_Association_between_eQTL_top_SNP_of_DPP4_or_KCNJ11_with_expression_of_other_nearby_genes_p_0_05

Genes (9): RPS13 IFIH1 PSMD14 TPH1 KCNJ11 PIK3C2A NCR3LG1 NUCB2 DPP4
Column: 12890_2024_2959_MOESM1_ESM.xlsx-Table_10-Unnamed_3

Genes (7): NCR3LG1 DPP4 IFIH1 PSMD14 TPH1 NUCB2 KCNJ11
Column: 12890_2024_2959_MOESM1_ESM.xlsx-Table_11-Unnamed_1

Paper: PMC11094874
